Paper: PMC10293725
Gene lists read by software from the paper's tables and supplementary files (Rummagene). Names were converted to human gene symbols, whatever the organism studied; row order is not kept.

Column: mmc1.docx-0-Table_S1_Gene_lists_of_metagenes
Caption: Multimedia component 1
Genes (21): FCER1G, ITGB2, CD163, AIF1, MS4A6A, LAPTM5, MS4A4A, CCR1, LAIR1, IFI30, TFEC, SLC7A7, HCK, SLCO2B1, TYROBP, C1QB, C1QA, MNDA, DOCK2, RNASE6, LST1

Column: mmc1.docx-0-Table_S1_Gene_lists_of_metagenes_1
Caption: Multimedia component 1
Genes (9): IGSF5, IGSF22, IGSF21, IGSF11, IGSF6, IGSF8, IGSF1, ISLR2, IGDCC3

Column: mmc1.docx-0-Table_S1_Gene_lists_of_metagenes_2
Caption: Multimedia component 1
Genes (9): MX1, IFIT3, OAS2, RSAD2, OAS1, IFIT1, IFI44, IFI44L, OAS3

Column: mmc1.docx-0-Unnamed_3
Caption: Multimedia component 1
Genes (31): GMFG, SLAMF1, PIK3CD, IL7R, CD53, RAC2, ARHGAP15, FGL2, SAMSN1, SH2D1A, GZMA, SLA, SELPLG, CD3D, CORO1A, IL10RA, IL2RG, LCK, HCLS1, GZMK, CCL5, CSF2RB, INPP5D, CD48, STAT4, CCR2, KLRK1, CCR7, SELL, IRF8, CD2

Column: mmc1.docx-0-Unnamed_4
Caption: Multimedia component 1
Genes (7): HLA-B, HFE, HLA-E, HLA-G, HLA-F, HLA-A, HLA-C

Column: mmc1.docx-0-Unnamed_5
Caption: Multimedia component 1
Genes (17): CD74, HLA-DOB, HLA-DPA1, HLA-DRB1, PTPRC, HLA-DRA, HLA-DRB3, HLA-DQA2, HLA-DMA, HLA-DQB2, HLA-DMB, HLA-DPB1, HLA-DQA1, HLA-DQB1, HLA-DOA, HLA-DRB4, HLA-DRB5

Column: mmc1.docx-0-Unnamed_6
Caption: Multimedia component 1
Genes (9): GBP1, STAT1, CXCL10, CXCL11, HLA-DQB1, TAP1, CXCL9, HLA-DQA2, HLA-DQB2

Column: mmc1.docx-1-Unnamed_1
Caption: Multimedia component 1
Genes (304): CD300E, IL32, IL2RA, EGFL6, SCIMP, NFAM1, PTPRC, CCNYL1, TNFSF14, KYNU, TLR2, WARS1, CORO1C, DOCK8, LAMP3, IGSF6, GBP1, IL12RB1, ICAM1, PSMB9, CD2, SLC7A7, LYN, ZC3H12D, MSL3, F5, ACTR3, ACOT9, CD4, FPR3, RASSF4, NLRC5, NABP1, FOXP3, GNLY, ARL4C, THSD4, C1QB, TFEC, DNALI1, NCF2, RARRES1, KBTBD8, MS4A6A, SRGN, ZBP1, TLE3, NPL, CTSL, CCR1, CLEC2B, BCL2A1, IFNGR1, ITGB2, PLEK, LAPTM5, PRF1, PDCD1LG2, WIPF1, SLC2A5, GLIPR1, GPR183, ICOS, CXCL9, TAGAP, CD3D, BIRC3, CSF2RB, SPN, SAMSN1, S100A9, CLEC7A, CXCL10, FGD2, IFNAR2, ZNF599, CTLA4, PTPRO, KLHL6, IKZF1, CD37, SLA, CD180, IL18, ADAMDEC1, GZMB, AQP9, GPNMB, ASB16, GBP5, FYB1, TNFRSF9, HLA-DRB1, CXCL11, FAM78A, LILRB4, DOCK2, IL2RG, BIN2, HLA-DQA1, WDFY4, HLA-DRA, ARPC2, CD38, C3AR1, SLAMF6, CCL22, SPTBN4, EMILIN2, CTSS, GPR84, STK17B, CD83, CIITA, NCF1, FMNL2, NCKAP1L, LPXN, TLR8, IL15, CD74, LY96, PTPN22, FCGR1A, P2RY10, MS4A4A, PRDM1, CYBB, CCL4, TNFAIP8, ARHGAP25, ZNF396, SOD2, SIGLEC9, ZNF875, VNN2, GPR65, NCOA7, FAM20A, MNDA, P2RY6, EVI2B, GBP2, VCAM1, TDO2, CXCL13, HLA-E, TRIM22, ADGRE2, C1orf162, APBB1IP, CD72, IL18BP, USB1, PILRA, CXCR6, LYZ, UBD, STAT4, LILRB2, CALHM6, SIRPG, ITK, CD300LF, CD226, HK3, CARD16, HLA-DMB, ITGAX, CTSC, POU2F2, B2M, GNGT2, CD48, NCF4, PARP15, TRAF3IP3, LACC1, TNFRSF1B, HCK, KIF12, SIRPA, RASGEF1B, SLC15A3, CCL18, SPI1, MPEG1, CD3G, PPP1R18, CST7, EVI2A, OSCAR, PTAFR, C2, FERMT3, SLA2, ADAM19, THEMIS2, STX11, CD53, SAMHD1, LILRB1, IDO1, CD84, NMI, HLA-DMA, CCR5, FCER1G, FCGR3A, CP, MILR1, MLKL, LCP2, ARHGAP30, CCL8, FLVCR2, CASP4, CD86, TAP1, SLAMF1, CHST11, CYTIP, NRBF2, TASL, CASZ1, CD163, IL15RA, RAP2B, KMO, LGALS9, LHFPL2, TIGIT, CASP10, BTK, NFIL3, C5AR1, IL7R, SNX20, CD300A, CD96, LILRB3, ACSL5, S100A8, STK17A, NLRC4, PYHIN1, CD274, SLFN11, CSTA, HPSE, SERPINB9, GM2A, IL21R, TRABD2A, SIGLEC7, PTPN7, DOK3, RAB42, IRF8, FAS, MSN, TNFAIP3, FGR, TRPV2, VNN1, GRAMD1B, CD52, LGMN, HAVCR2, APOL1, KLHDC7B, LCP1, SLC1A3, SP140, EPSTI1, LRRC25, IL10RA, UBASH3B, SASH3, KLRD1, IFI16, IL4I1, CLEC4A, JAK3, PIK3R5, DOK2, PIK3AP1, SLAMF7, SIGLEC10, CASP1, SIGLEC1, SOCS1, SLAMF8, SLFN12L, RUNX3, PLA2G7, LMX1B, CCRL2, CCL2, TNFSF13B, LAIR1, PIK3CD, LILRA6, CCL5

Column: mmc1.docx-1-METABRIC
Caption: Multimedia component 1
Genes (360): ARHGAP30, LILRB3, LTA, PAF1, LYN, NUMA1, IL32, IL7R, HPN, CCDC106, SOD2, PNP, LYZ, GBP5, RGS18, SEL1L3, HLA-DPA1, SLC25A35, SLC7A7, ARL3, TRAT1, AVP, SLA, LILRB4, SLC2A5, FMNL2, GZMA, LY96, CLEC4A, MADD, ACSL4, APOC1, TIGAR, EGFL6, NEDD4L, AP1S2, LCP1, CACNA2D2, CCL5, PSMB9, LAIR2, ARNT2, ARPC2, AQP9, CD48, MAPK1, IDO1, NAMPT, P2RY6, TRA, P4HTM, STAT4, ABCC4, GATA3, RNF145, HPSE, VAMP5, PTP4A2, IFI30, TDO2, CYBA, S100A8, DPH3, DCDC1, LHFPL2, CSTB, CCDC191, GIMAP4, SCIMP, AIM2, MORN4, CDK12, FLVCR2, ZNF446, EVI2B, FCN1, CHN1, OSTF1, ARPC1B, HLA-F, CBFB, NFIL3, CCNYL1, EAF2, HLA-DOB, BBS1, EPSTI1, CASP1, C1QA, FAAH, LGMN, CCL8, POMGNT1, CXCL9, BCL2, NPAS1, NFS1, LPXN, ZMYND10, S100A9, SLAMF1, PPP1R26, CPEB3, PRF1, CA12, CYBB, PCP2, IFI16, STX11, ARHGAP15, CHST10, TRIM45, TLR1, DOCK2, NRBF2, RALGPS1, FLNB, ITGB2, MLPH, FPR3, GNLY, DTX3, ESR1, SEC14L1, ARHGAP25, CD163, SGK1, PHLDB3, KDM4B, RIPK2, PSAT1, GBP4, CPLX1, CXCL10, TCTN1, CD40, DACH1, MAFF, KYNU, APOBEC3G, CHIC2, WDR6, KANSL3, MNDA, CD53, IL10RA, PLAC8, GCH1, SPHK2, GZMK, NTAN1, GNPTG, PLIN2, NUP62, PYHIN1, DOCK11, ITK, CD247, NOS1AP, CCND1, CST7, TNFSF13B, SRGN, CD38, SERPINB8, KDELR2, RUNDC1, METTL25B, CD2, CSF2RA, TLCD3B, CCL2, LRRC56, NABP1, CXCL8, PDCD6IP, NPL, HDIP1, LGALS9, STK36, SELL, SLC15A3, RETREG2, HLA-DRA, SCPEP1, NOXA1, FGL2, PTOV1, CGN, CASZ1, CD86, LRBA, FCGR2B, EVI2A, LILRA5, CCR1, COQ7, SP140, STK17B, GAMT, CD52, SLC22A5, TSPOAP1, RAC2, SCUBE2, AHCYL1, TMEM115, PVRIG, ARSG, HAPLN3, RBMS1, MARCKS, PNPLA7, EXD3, CD3D, CPVL, SH3GLB2, ACOT9, IFT140, GPR183, KLRB1, LMNTD2, TMEM145, CD37, PRDM1, CARD9, SAT1, ADA, IL18BP, ANKS3, ITM2C, XAB2, CASP4, NCF4, NCOA7, CD84, EFCAB6, HDAC11, UBXN11, FERMT3, EFHC1, DNALI1, GBP1, SETBP1, NME3, KATNIP, INAVA, MST1, GLIPR1, C1orf162, POMT2, KLRD1, STX7, HLA-DQA1, ANKS1B, IGF1R, SMCO4, ASB13, RNASE6, ACADSB, CXCR6, CTSL, NCF1, CYP1B1, DRC3, SPTBN4, TLR8, TMEM140, PRKCB, HCLS1, CCL13, C1QB, TTC17, CRELD1, IL2RA, SAMSN1, C1QC, CMTM1, DYRK1B, BBS4, HLA-DMB, HCST, GBP2, NECAB3, LAMP3, RAB33A, TNFAIP8, PTPRC, FCER1G, CD3G, CTSC, SCNN1D, EVL, PLA2G7, CLBA1, B2M, BTRC, RAB9A, ADAMDEC1, CDK5RAP3, NKG7, TNFAIP3, NPC2, RUNX3, CCDC24, WDR19, NT5M, TPK1, PRRT2, RARRES1, SPOCK2, CELSR2, CD68, HLA-E, RGS11, PCSK4, SLC41A2, ANKRD24, PPA1, SNAPC2, CTLA4, PLEK, TYROBP, ICOS, CFAP119, SH2D1A, PTGER4, SLFN11, NCK1, ATRIP, LBP, NUP50, MYB, ZNF500, STK32B, PLXNB1, CMC2, HIF1A, CLSTN2, IDUA, EMILIN2, GFRA1, CCL4, PSMD7, CD7, GZMB, S1PR4, KLHL6, GPNMB, RAB5IF, AIF1, IRF2BP1, IRF8, NMI, LAIR1, MS4A6A, GSDMC, THSD4, P2RY10, STC2
